Paper: PMC2946336
Gene lists read by software from the paper's tables and supplementary files (Rummagene). Names were converted to human gene symbols, whatever the organism studied; row order is not kept.

Column: pone.0013002.s001.xlsx-GlycoGene_List-Symbol
Caption: we used our list of 587 genes related to glycosylation and EMT-associated pathways (see **Table S1**)  A list of 587 genes of interest was assembled using information from the Consortium for Functional Glycomics in addition to project-specific information. These genes include glycan-transferases (199 genes), glycoproteins (101 genes), lectins (112 genes), glycosidases (62 genes), nucleo-sugar transport (35 genes), nucleo-sugar synthesis (23 genes), golgi transport (8 genes), TGF pathway (19 genes), notch pathway (18 genes), and EMT markers (10 genes).(0.06 MB XLSX)  Click here for additional data file
Genes (433): UMOD CD209 CHST8 UXS1 SLC35H1 ITGB2 LGALSL ITGB1 MCOLN2 CHST13 GALNT7 CDH13 B3GALT1 NAAA CHST4 UGP2 GNPDA1 PIGP GFUS ITGAV CHSY3 B3GNT7 POMT1 B3GAT3 POMT2 PKD1 GCNT2 GALNT16 MCOLN1 DLL1 TGIF1 SLC35E3 ALG6 CDH4 PSEN1 HK3 ITGB6 MYO18A UGGT1 CDH1 FUT9 TGFBI KHK MGAT1 CHST12 TWIST2 STS PAPSS2 SLC35F5 GCNT3 GFPT1 B3GAT2 RFNG ITGA9 GALNT6 ZEB1 MCOLN3 B3GNT5 CMAS NANS PIGC CHST10 GALNT4 CHST14 MGAT3 MCAM CSPG4 ARSB LAMA1 MUC1 POFUT4 AHSG LIPA SLC35B3 SLC35F2 SLC35F3 B3GNT9 GALK2 UGGT2 FPGT TGFBR2 HS3ST3B1 GLB1 GALNT17 NAGA DPM3 C1GALT1 KLRF1 TGFB1I1 UGT8 RENBP SLC35F1 HS3ST5 ALG11 PSEN2 GALNT10 CHST2 CTSA ARSF GLCE CD164L2 B4GALT4 CDH12 GALNT11 GNB1 LAMC2 CD33 ITGA2 DPAGT1 B3GNT2 ITGA8 GALNT2 LGALS1 SLC35D1 GMDS LAMC1 MGAT5B GALK1 B4GALT6 EXTL3 GCNT4 COG7 NCAM1 ITGAM UGCG HPSE2 CTNS HEXA TCF3 GALNT13 RPN1 ELK3 POFUT3 GALT CSPG5 ITGA7 NDST1 ATRN MUC2 EMCN CD302 GAL3ST2 PIGH ST8SIA1 MGAT5 SPOCK1 JAG2 POMGNT1 VCAM1 CDH17 PAPSS1 GALNT9 CDHR5 ITGA3 SLC35B4 ST8SIA6 HS3ST1 CDH7 ITFG1 CDH9 RBPJ HS3ST3A1 B4GALT1 PIGA HS6ST2 ITGA5 FCRLA HEXB B4GALNT2 LTBP4 LAMB4 MGAT4B SLC35A5 FUT3 CHSY1 COG8 GCNT1 COG4 PECAM1 B3GALT6 B3GALT2 CDH15 LARGE2 ALG13 B4GALT5 COG1 SLC35B2 CD72 DSEL B4GALT7 TGIF2 GALE CLEC5A HS3ST4 ALG12 LAMA4 EXT1 TGFBR1 CHST5 CDH8 MUC19 NAGK ST8SIA5 SNAI2 HS6ST1 ADGRE2 B3GALT5 COG5 CDH23 PSENEN CDH6 ELF3 LGALS14 HAS1 MUC4 GALNT8 GALNT1 FUT8 MUC16 ARSD SLC35A4 SLC35C1 GPI GM2A GFPT2 LTBP2 ITGB3 CDH19 POFUT2 LGALS13 ITGB8 B4GALT2 PKD2 COG3 RPN2 SMPD1 GALC SLC35F4 CD164 ADGRE3 CLEC1B NDST2 SLC35D3 ALG3 ITGA11 ALG5 EXTL2 CHST1 HAS2 SLC35E2B CDH24 FUT6 VIM LAMB1 FUT4 CLC CDH3 A4GNT ACER2 LCT NCSTN ITGA6 AGA CDH22 IDUA FUT1 B3GNT8 CHST9 B3GNT6 SELPLG GLA ITGB7 TCF4 GAL3ST4 ITGA1 ALG1 COG2 EXTL1 GNPNAT1 NDST3 CLEC1A TGFA ITGB5 B4GALNT4 PKD1L2 LAMA3 UGT2A1 GALNS ITGAE B4GALNT1 GBGT1 CDH16 CHPF MAG OVGP1 C1GALT1C1 PMM1 EXT2 THBD LAMB2 HYAL4 ST8SIA4 SPOCK3 ZEB2 COG6 SLC35A3 CHST3 B4GALT3 ITGB4 ALG10 CDH5 ALG8 GAA XYLT1 ALG14 MGAT2 GALNT15 MUC13 SPOCK2 CDH18 FASTKD4 GNS UGT2B28 NSA2 LTBP1 LAMA2 ST8SIA3 HK1 SLC35A1 TGFB2 GMPPB B3GALT4 CHST7 ASAH1 LAMA5 ITGA4 XYLT2 CDH2 CD22 CHST15 POFUT1 GBA1 APH1B LAMP2 B3GAT1 DLL3 GNE SLC35B1 UST LGALS9 GAL3ST1 CTBS UGDH MRC2 ADGRE1 HS6ST3 B3GNT4 BPHL SLC35A2 MUC17 GMPPA ST8SIA2 MUC6 ARSA B4GALNT3 B3GALNT2 MUC5B UGT2B10 ARSL TIMD4 FUT7 B3GNT3 MRC1 LGALS8 CAPN1 B3GALNT1 DLL4 GALNT12 TGFB1 MUC5AC OGT LFNG LTBP3 JAG1 SGSH LAMP1 ABO GALNT14 UGT2B4 TGFB3 PIGM CDH11 LAMB3 LAMP3 FUCA1 SNAI1 FCER2 PMM2 UAP1 PGM1 LAMC3 MGAT4A MUC15 RACK1 ACAN CD83 SLC17A5 TGFBR3 HS3ST6 SLC35E4 CDH10 MPI NDST4 ITGA10 SLC35E1 APH1A HS3ST2 CDH20 FYRD1 GUSB CHST6 MFNG CHST11 SLC35D2 SULF1 HPSE MUC7 DDOST ALG10B LGALS12 LGALS3BP MUC20 CDH26
